Paper: PMC12873153
Source: Rummagene, which extracts columns of genes from supplementary tables. Genes are given as human symbols even where the study used another organism, and not in the table's order.

Column: 41598_2026_Article_35130.nxml-Table_1-Gene
Genes (12): ALKBH5, FTH1, FTO, GAPDH, METTL14, METTL3, WTAP, YTHDC1, YTHDC2, YTHDF1, YTHDF2, YTHDF3
